Paper: PMC11513963 (part 5 of 6)
Gene lists read by software from the paper's tables and supplementary files (Rummagene). Names were converted to human gene symbols, whatever the organism studied; row order is not kept.

Column: pnas.2410830121.sd10.xlsx-DTL1-gene
Genes (461): NR4A1 ATF3 VEZF1 RFX2 ZNF211 MSX1 TFAP2B ZNF652 EBF3 KLF4 GATA1 MEOX1 ZNF680 ZNF140 PPARD GSC RREB1 RELB MNX1 ZNF148 NKX2-2 ZNF8 LHX6 MIXL1 ZNF354C THAP1 SOHLH2 NKX2-8 MYF6 ZNF675 EN2 NFIL3 BATF NR2C1 SP2 GRHL2 ZNF574 HOXA5 SRF ZNF341 ELF4 HNF4A ESRRA SOX18 TLX2 RAX2 HEY2 ZNF582 ZNF701 BATF3 RUNX2 PITX1 ONECUT3 TGIF2 JUN PHOX2B HOXA7 ZNF281 HES5 OSR2 POU6F1 KLF16 TBXT UNCX LHX9 ZNF682 CEBPE SP9 NFYA FOSL2 BARX1 HOXB13 HOXB4 LBX2 TFAP2A TBX3 MYCN ZNF75D STAT1 CREB1 RORB ESR2 EGR3 TFCP2 HOXA2 HOXC8 PAX4 ZNF454 HES2 DUXA RARA SOX8 HIF1A PAX9 HNF4G RELA HNF1B ZEB1 IRF3 JUNB FOXD2 HOXD8 NRL ZNF460 E2F4 EVX2 ZNF449 SP8 ZNF93 TBX20 GCM1 HSF4 LHX5 SP3 ZNF354A ZNF669 ETS2 FEV EVX1 BACH2 HOXB2 NKX2-3 ETV3 EBF1 ZBTB6 ZSCAN29 KLF1 MITF HES1 ZNF692 ZNF418 ZNF768 KLF10 ZNF214 SOX2 CREB3L4 ELK3 SIX1 GATA5 HESX1 HOXC4 ESR1 NR2F6 DUX4 RXRG TBX2 FOXF2 NR2C2 NR1D1 MAFK NR3C1 MEIS2 NFIA LIN54 ZBTB7A BHLHE41 REST ARGFX ZNF684 EN1 TFEB IRF2 MAX ZNF274 ZSCAN31 HIC2 ETV6 SP5 TEAD4 RFX5 POU4F1 TFAP4 SREBF2 TCF7 PRDM9 PBX3 PAX1 BCL6B ZNF16 ZNF410 SOX10 PRDM1 ZFP14 DLX6 ELF2 TBX19 KLF12 TBX4 POU4F2 PLAG1 PBX1 ZNF189 SOX15 HSF2 NKX6-2 ZNF784 FOXE1 ZBTB12 HES7 PKNOX2 TFEC MLXIPL TBX21 GSX1 ESRRB ARNT2 ETS1 NEUROG2 GATA4 DBP RXRB ISL2 ELK1 PPARG TFAP2C MGA HES6 RBPJ PATZ1 ZBTB26 GATA6 DMRTA1 POU5F1 HEY1 KLF11 MEOX2 HMBOX1 ZNF549 TWIST1 TCF12 ZNF667 KLF9 MEF2B RUNX3 ETV5 OSR1 NFKB2 MSANTD3 RORC PKNOX1 SIX2 BHLHE22 SOX14 TFAP2E SREBF1 PRRX2 MYB ZBTB7C ZNF343 SMAD2 TCF4 INSM1 ATF2 ZNF816 LHX2 E2F7 ZNF740 YY2 BARX2 ELK4 POU5F1B TFE3 LMX1B SP1 TBX18 THRB NKX2-4 HOXB5 NFIX MSX2 NFKB1 MEIS3 MYF5 ZNF384 ZNF707 ISX JUND ZNF263 ZKSCAN1 HOXA10 CTCF TBX5 USF2 CREB3L1 NEUROG1 SNAI2 POU4F3 PITX2 FLI1 ATF6 SNAI3 NFIB MAF OVOL2 MLX ZIC1 HOXB8 BACH1 CEBPA TBP ZNF528 CEBPD GMEB2 FOS HOXA6 TBX1 PRRX1 MYOG ZBTB14 KLF14 FOXD3 SP4 ZBTB32 RORA NHLH1 CDX1 SOX13 PBX2 FOSL1 TP53 SHOX E2F6 NR2F2 ZNF324 ESX1 CLOCK SNAI1 NR5A1 HAND2 EMX2 ZNF282 NFYC MNT BNC2 ZBTB7B RFX7 MTF1 CREB3 JDP2 BSX GFI1 ERF ONECUT1 HOXB3 ZSCAN4 E2F2 ZNF708 MAZ HOXA1 HOXD4 NR1D2 FERD3L NEUROD1 VAX1 SOX9 SPIC ZIM3 ZKSCAN3 SCRT1 ZNF610 MSC NKX6-1 XBP1 POU2F2 ATF4 HLF KLF7 ZNF530 TGIF1 ZNF320 MAFA CEBPB THRA IRF8 ZNF135 EGR4 ZBTB18 MYOD1 GSC2 TGIF2LX ZNF382 KLF17 HNF1A RFX3 NKX2-5 SPIB ATF7 PAX3 CREM NHLH2 KLF5 ATOH7 GBX2 REL GBX1 GLIS3 LBX1 TBX15 TEF EGR1 FOXH1 HOXB7 NFIC HOXC13 TCF7L1 PLAGL2 USF1 GLI3 MYC MEF2C HINFP GATA2 TRPS1 ZNF143 SOX4 LMX1A ZNF136 NFYB STAT3 NR2F1 PITX3 ZNF331 RAX OVOL1 BHLHE40 NR1I2 GLIS1 MZF1 ZNF85 ZFP42 ASCL1 ZNF416 SOX21 ZNF257 ETV4 TCF3 PROX1 BCL6 OTX2 PROP1 NR1I3 NFE2 MEIS1 SCRT2 TCF7L2 NR6A1 NR4A2 ALX3 TGIF2LY MXI1 KLF6 EOMES RHOXF1 ZKSCAN5 DMRT3 KLF3 GRHL1 CEBPG MAFF ZNF24 KLF2

Column: pnas.2410830121.sd10.xlsx-DTL2-gene
Genes (463): HOXC11 TFAP4 POU4F2 NFE2 GBX2 ATOH7 TGIF2 FOXK1 NR3C1 EGR1 GATA5 POU2F1 EN2 ZBTB12 JUNB FOXO4 SP8 MZF1 NEUROG2 SOX4 NR4A2 TFE3 DBP GLI3 FOXO6 PPARG ESR2 ATF3 PAX2 FOXB1 FOXA3 REL ZNF416 KLF10 TEAD3 SOX14 REST RUNX2 TGIF2LY SP4 MEF2C ZNF784 TGIF2LX SOX9 PITX1 HOXC12 MEIS1 ZBTB33 FOXP2 ZNF418 ESX1 ZFP14 ZNF528 NR1D1 FOXG1 HLF TCF21 FOXC1 PBX3 HOXD8 NHLH1 POU4F3 PITX2 ZSCAN4 UNCX HOXA10 DMRT3 PROX1 ZNF768 ZEB1 ZNF85 IRF2 PKNOX2 RXRB FERD3L SIX1 FOXF2 ZNF135 OSR2 MNT TBX18 ZNF354C SOX15 HSF4 JDP2 POU3F3 ETV2 ELK1 TBXT CEBPA ONECUT2 FOXP1 KLF2 SCRT1 CREB3L1 ZNF675 SNAI2 MEIS2 DMRTA2 DUXA LMX1A CTCFL PBX2 NR2F6 THAP1 HOXB8 ZBTB32 GRHL2 SREBF2 TBX1 BHLHE23 ZIM3 HOXA7 BATF3 BHLHE40 NFIL3 OTX1 ZKSCAN1 ELF3 EOMES MNX1 HIC2 NR1I2 CREB3 HEY1 ONECUT1 HOXB7 OLIG2 FOXP3 EBF3 E2F6 RAX ZNF382 ETV1 ZIC5 USF1 NFIC ATF2 PBX1 ZNF274 ZNF257 ELF1 PLAGL2 ZBTB6 FOXI1 ARNT2 ZNF324 NR2F2 MEF2A SOX21 MAFF TP63 PITX3 GMEB2 TEAD1 IRF3 NFIX CTCF HNF4A ZNF16 MYOG FOXA1 TP53 IRF6 GATA4 TBX3 NKX2-2 MAF TBX5 SP3 MYF6 CLOCK NR2C1 FOXK2 THRA NR6A1 HOXC9 THRB HOXD9 HNF1A ZNF610 ETV6 JUN PKNOX1 FOXD1 IRF8 HNF1B ZNF574 ZBTB7A NR5A1 IRF5 TEAD2 ESR1 PAX3 ZNF707 POU5F1B BHLHA15 MAZ LBX1 FOXD2 MAFK TP73 MSANTD3 RREB1 XBP1 CREM POU3F2 KLF1 RORB TBX4 KLF14 HOXA9 TRPS1 ZNF460 STAT1 TFCP2 POU1F1 BACH1 OTX2 NR2F1 MEF2B ZNF140 JUND SMAD5 ZSCAN29 KLF12 KLF5 TCF3 TWIST1 ZNF417 MITF ASCL1 LBX2 HAND2 KLF9 HOXD12 TFAP2B HSF1 NKX2-5 NEUROD1 ZNF343 ESRRA TBX20 GSX1 SP9 ISL2 PATZ1 USF2 HOXA5 POU6F2 HNF4G ETV7 SPDEF ZNF669 SOHLH2 MGA MTF1 SMAD3 TGIF1 POU4F1 POU3F1 GLIS3 NR1D2 ZNF8 NFKB1 ZNF75D TFEB BATF ELK4 HOXC10 STAT3 SP5 FOXE1 RELA ZNF320 GSC HES6 ZNF682 NEUROG1 OLIG3 TFAP2C MYBL1 NFYA MYC ZKSCAN5 RUNX3 POU6F1 FOXD3 GATA1 BCL6 RFX5 ZBTB18 FOS VENTX ZNF211 ZNF530 ZNF263 CEBPD TFAP2E RARB E2F1 NFATC3 NR3C2 FOSL2 SOX13 ZBED1 TBP ZBTB26 RARA SHOX ZNF549 SMAD2 PPARD ZFP57 RXRG TBX15 SATB1 GATA6 BHLHE41 PHOX2B ZNF701 ALX3 TEF ESRRB SREBF1 DMRTC2 GATA2 CEBPE PRDM1 ZNF667 NFIB POU2F3 GRHL1 MAFA CEBPG NKX2-3 FOSL1 POU3F4 SRF ZNF148 E2F4 INSM1 RAX2 ZNF410 ZNF214 IRF4 ATF4 EGR3 SOX10 RHOXF1 FOXL1 MAX NKX2-8 FOXC2 MLX CEBPB ZNF24 ZNF341 MLXIPL TCFL5 LIN54 ZNF331 SNAI1 MIXL1 ZNF384 NFYC FOXA2 POU2F2 PRRX1 KLF17 NR1I3 TBX21 TCF12 SPIC CREB1 TFEC ZFP42 ZNF454 BACH2 NR2C2 TFAP2A EBF1 MEIS3 FIGLA DMRTA1 ZNF317 KLF7 ZNF189 FOXH1 SOX12 HIF1A MSX1 EMX2 ZNF708 NFYB TCF7 ZNF281 CDX1 MYB HOXD11 OLIG1 RARG ELF2 ZNF692 NHLH2 NFKB2 BNC2 GABPA KLF16 HEY2 ZNF740 KLF11 TCF7L1 TBX19 LHX9 MYCN RBPJ KLF4 HOXD10 DUX4 DLX6 HOXB9 HOXC8 GLIS1 BCL6B MSC NRL PRDM9 ZNF582 EHF ZNF354A ZNF282 YY2 ZNF449 NR4A1 IKZF1 ISX SOX8 HOXA1 ETV4 ZNF816 PROP1 DPRX GSC2 RFX7 RORA SPIB MXI1 LMX1B HSF2 NKX6-2 TCF7L2 MEF2D BHLHE22 PLAG1 TEAD4 NFATC4 ZKSCAN3 RORC SOX2 MYF5 E2F8 SOX18

Column: pnas.2410830121.sd10.xlsx-ATL-gene
Genes (383): NR6A1 PRRX2 PRDM9 DMRTA1 MAFA FERD3L RREB1 NR2F1 PLAG1 RUNX3 GATA2 GATA4 BATF POU4F2 SPDEF ZNF416 ZNF549 BARHL1 SOX4 PROX1 ETV1 ZNF8 TCF12 MEIS3 KLF4 ZNF382 ZNF684 GATA1 ZNF816 CREB3L1 ZFP42 SP5 POU2F3 NR4A2 TGIF2LY ETV3 SP8 CUX2 TCFL5 EBF3 ZNF148 HSF2 USF1 OVOL2 KLF11 ZFP14 NR2F2 VENTX TGIF2LX NR1D2 XBP1 TFEB SMAD2 SP4 HOXB5 ZSCAN31 FOXP2 REST ZBTB7A BARHL2 FOXA3 ZNF263 RORC BNC2 SATB1 ETS2 KLF16 ZNF675 ZNF324 POU3F2 RBPJ MEF2B MYF5 HOXA2 SNAI1 MYOG THRB FOXI1 ZEB1 EGR2 NFKB1 ZBTB26 ZIC4 ZNF282 TCF7 NR2C2 TRPS1 USF2 ZNF85 RORA NR4A1 ZNF140 EGR3 EGR1 IRF9 FOXK1 FOXH1 TP53 SOX8 JUND NFYB MAX OSR2 TFAP2A SMAD3 KLF5 ESR1 TCF3 NFIB PKNOX1 ZNF528 NKX6-2 POU3F4 CEBPE ONECUT2 NR3C2 KLF15 PBX3 ZNF460 GSX1 PRDM1 FOXG1 ZKSCAN5 LIN54 SOX13 OLIG2 ZNF740 ZFP57 ZNF214 MNT FOXA1 FIGLA FOXC2 OLIG1 NR3C1 EBF1 TBX18 LMX1A SOX12 EHF BARX1 GABPA ZNF384 RAX RORB ZNF331 NFIL3 CLOCK HLF FOXP1 ZNF418 TCF7L1 OVOL1 CDX1 MXI1 MITF GATA5 FOXO6 ERF MAFK KLF12 ZNF343 IRF8 EVX2 HINFP CDX4 ZNF582 ZNF75D ELF1 ZNF341 ELF3 TCF4 BHLHE41 DMRTC2 NFE2 SREBF2 ZNF784 GBX2 ZNF708 FOXD1 ARNT2 ZNF669 ZNF189 HES2 NFIX E2F4 THAP1 SP2 FOXD2 SP3 SOX18 MEIS1 ZNF354A MEF2A IRF2 RELA ZNF274 E2F6 MEIS2 GLI3 CREM SOX14 MAZ JDP2 SRF FOS INSM1 MZF1 ATF7 HSF4 ONECUT3 RXRB SNAI3 ZBTB7C THRA NFIC MEF2D BATF3 PPARG HAND2 BHLHE22 ESR2 ATF4 BCL6 GFI1 ELF2 SOHLH2 SOX2 ZNF680 IRF7 KLF1 ZNF449 RELB HEY1 HNF4A TBXT OTX1 VEZF1 ATF2 ZNF530 ETV2 HIC2 NR1D1 EVX1 MSANTD3 KLF2 IRF4 ZBTB33 E2F7 SNAI2 NHLH2 ZNF16 SP1 MYCN ETV7 HSF1 HESX1 NFKB2 FOXO4 KLF17 DBP ZNF454 ETS1 CEBPA RXRG NKX6-1 TBX1 IKZF1 SOX10 GRHL2 SPIB CUX1 NHLH1 SRY GLIS3 ZIM3 NR2C1 STAT3 ZNF257 DMRTA2 MTF1 TFEC ZSCAN4 FOSL1 BHLHA15 KLF3 ELK4 LHX5 JUN HNF4G KLF14 ZNF317 SOX21 MEF2C PITX3 ZBTB32 EGR4 PBX1 BCL6B NR1I3 PPARD RARG PATZ1 ZBTB18 CEBPG GATA6 ZNF281 MLXIPL ZNF320 NKX2-2 REL ZNF76 MAF ZNF354C TCF7L2 ZBTB7B JUNB GCM2 RFX3 TLX2 BACH1 FOXL1 ASCL1 NEUROD1 GRHL1 ZNF135 FOXA2 KLF7 ZNF143 ZNF707 NRL FLI1 SPIC IRF5 MLX E2F8 NEUROG2 NEUROG1 TBX20 ZNF701 IRF3 FOSL2 MAFF RHOXF1 TWIST1 FOXP3 ZKSCAN3 ZNF682 LBX1 SOX15 BHLHE40 HOXA7 NFATC4 ZNF211 FOXK2 PBX2 BACH2 CEBPD RARB HOXB6 DUX4 ZNF768 SP9 KLF10 KLF9 STAT1 ZNF574 TFAP4 SCRT1 CREB1 NR2F6 CEBPB ETV6 NKX2-5 TFAP2E RARA ZNF24 CTCF GCM1 GLIS2 SOX9 TFAP2C SREBF1

Column: pnas.2410830121.sd10.xlsx-TAL-gene
Genes (333): ZNF93 JUN LBX2 TCF7L1 HEY2 IRF7 HOXB2 ZNF528 TGIF2 DBP SHOX NFYC E2F8 FOSL2 BARHL2 POU3F3 HES6 CEBPE RAX2 EOMES TWIST1 JUND BHLHE40 POU2F1 GSX2 ZNF85 PHOX2B NR5A1 SMAD2 NFIC FOXD1 PPARD SP9 CDX1 FOXK1 POU4F1 ESRRB CEBPG NR2F6 FOXD2 KLF13 ETS1 MXI1 NKX6-3 NFATC3 VEZF1 POU2F2 RXRG STAT1 LHX9 ZNF274 ZNF354A MYF5 MEF2C VAX1 SMAD5 ZNF354C EBF1 NOTO PAX1 ETV5 ATF7 SPIC ESRRA FOXA1 RHOXF1 PBX3 LHX6 ELF3 SP3 TFE3 KLF6 NR1D2 SOX10 IKZF1 NR2F1 ZNF324 KLF3 FOXA2 KLF14 SP4 ZIC5 NFIX FOXE1 REST ELK3 MEIS2 GATA2 ISX ATF3 MNT TGIF1 NFKB2 GATA6 DPRX RELA PHOX2A ATF2 LHX5 NEUROG2 NR4A1 PAX4 ZNF816 ZBTB18 PAX9 FOSL1 ONECUT3 HAND2 TRPS1 EGR2 NFE2 USF2 ETV2 SOX9 SREBF1 BATF3 TBX19 TEF HOXC13 DLX1 XBP1 RORA HOXB6 NR1I3 POU1F1 ZBTB14 HES5 PRRX2 ZNF610 MEOX2 RFX5 FOXF2 ETV3 TCF12 MYC TFAP2B FOXI1 MYCN EMX2 HES2 THRB ESR2 ZNF684 IRF9 LMX1A RXRB GATA4 HOXB13 FOXL1 TEAD1 TFAP2A ATF4 RFX2 TGIF2LX ZKSCAN3 POU3F1 FOXC2 ELK1 ETV4 TCFL5 POU5F1 FOXG1 GLIS2 CDX2 POU6F2 HEY1 EMX1 TLX2 RFX4 POU5F1B SPIB CREB1 POU4F2 PROP1 CDX4 BNC2 HOXA2 ZSCAN31 NFYB TFEB GRHL2 FLI1 HOXA10 MEF2A HNF1B MAFK STAT3 GABPA ZNF317 TCF7L2 NR1D1 CREB3L1 TEAD2 HOXB5 FOXN3 FOXB1 SOX4 GLI3 FOXO6 ZNF768 NR2F2 ETV1 FIGLA ONECUT2 BATF EVX2 MIXL1 GATA5 MITF NFYA TCF4 HOXD3 SREBF2 EBF3 POU3F2 NFIB PBX1 NKX6-1 POU3F4 FOXC1 ARGFX ZEB1 PAX2 UNCX HOXB7 KLF7 MAX CUX1 FEV FOS CEBPB VSX1 BARX1 TFAP2C CTCFL ZNF680 TEAD3 TEAD4 SOX8 MLX FOXO4 ZNF76 TGIF2LY POU4F3 GRHL1 RARA ZNF143 ZNF384 KLF12 CREB3L4 FOXA3 POU2F3 HOXB3 FOXP3 E2F6 CREB3 NR3C2 EHF ZFP57 NFATC4 ESX1 LMX1B HOXA9 IRF2 CREM HOXC8 KLF15 MAF ATOH7 MEF2B PDX1 SOX13 LBX1 FOXD3 LIN54 EGR1 MLXIPL BACH1 REL FOXK2 NRL NR6A1 ZNF16 NEUROD1 VSX2 PAX6 TFEC MEF2D PKNOX2 RFX1 ATF6 BACH2 USF1 TCF7 BHLHE41 MZF1 FOXP1 RAX EN1 CTCF KLF16 TP53 TFDP1 SP8 NR2C2 TCF3 DRGX TFAP4 GFI1 E2F7 ELF1 SP1 PATZ1 VAX2 FOXP2 MNX1 BHLHE22 PKNOX1 EVX1 MAFF ARNT2 JUNB SP2 SATB1 SMAD3 MEIS1 TBX18 SOX2 ONECUT1 JDP2 TBXT HOXD9 MAFA

Column: pnas.2410830121.sd10.xlsx-DCT-gene
Genes (323): ZNF652 ZSCAN31 RORA TFAP2C SP2 CEBPE NFATC3 HOXB2 NR4A1 ZIC4 FEV SNAI2 NR6A1 MEF2A HOXA6 JDP2 SIX2 ZNF740 ZNF410 KLF6 KLF12 BHLHA15 MYCN KLF14 OVOL1 TEAD4 ERF HOXA7 SCRT1 NR1I2 TFAP2A HOXD12 NFATC4 PITX1 ZNF148 ZNF354C KLF5 IRF3 JUN VAX1 POU2F1 NKX6-3 ZBED2 IRF7 SP3 POU4F2 FOXD2 ESR2 DUXA MAZ ZFP57 ZIC5 CTCF POU6F2 CREB3 ZNF211 BCL6 HOXA2 GATA6 STAT1 SP4 HOXD3 NFYC ZNF320 PAX3 ATF2 TEAD2 KLF11 MAFA DRGX MITF GATA1 NR2F1 MAX HOXB6 IRF2 SATB1 TEAD3 MYC ETV3 ESRRB HINFP DLX1 KLF13 NHLH2 RFX2 KLF15 TFEC BHLHE40 ZNF582 PROP1 NKX6-1 EVX2 ZNF768 HOXC11 FOS BARX2 GATA5 ZNF528 GRHL2 NHLH1 ETS1 HEY2 LMX1B VSX2 KLF2 JUND POU5F1B GLIS2 KLF7 ETV5 HOXC12 HOXD10 EGR1 E2F3 NR2F2 ZBTB12 ZKSCAN5 BNC2 CDX4 SOX21 GATA4 FOXF2 TEAD1 SOX15 ARNT2 RUNX3 IRF5 SP1 MEIS1 MAFK ZNF354A SP8 TFEB ZNF331 ZNF454 VEZF1 ZNF530 RARB SIX1 ZEB1 POU3F1 KLF4 POU4F3 ZNF341 ZFP14 RHOXF1 ISL2 ELF4 GMEB2 E2F7 SNAI3 ZNF610 TCFL5 CREM HOXC10 ZNF549 SREBF2 FOXD3 BHLHE22 HEY1 ATOH7 PRDM1 HOXA10 HOXC9 KLF10 KLF1 TCF3 NR2C2 PAX9 BHLHE41 PAX2 HOXC8 KLF3 POU6F1 ELK1 ASCL1 EGR2 CREB3L4 IRF8 ZBTB14 MSX2 NFIA CDX2 SREBF1 CEBPA FOSL2 POU3F4 ATF3 CEBPD IRF4 SCRT2 CREB1 VAX2 IRF9 ZNF93 TFCP2 EMX2 BACH1 ZNF675 MYBL1 MEIS2 EMX1 FLI1 ELF2 ATF7 BATF3 HOXA1 HOXD9 ZBTB33 KLF16 ETV4 FOXB1 ZNF140 NFYB ELK4 ZNF449 SP9 ZBTB7A NFE2 PHOX2A ZBTB26 ZIM3 LHX6 NFYA NR4A2 TCF21 POU1F1 ZNF343 PBX2 HOXA9 SP5 EGR3 MNT USF2 PLAG1 ZNF701 KLF17 PAX1 HNF1B ZNF574 FOXC1 MLXIPL ZNF417 BARHL1 E2F8 ETS2 TFAP2B MLX TFDP1 HSF4 HOXB9 SNAI1 E2F4 MYOG OTX2 HOXB13 TCF4 MSX1 USF1 POU3F2 CTCFL MEF2C HOXB5 OVOL2 LIN54 FOXE1 POU2F2 VSX1 JUNB BATF TRPS1 BARHL2 HSF1 ONECUT3 GATA2 RFX4 ELK3 POU2F3 GSX2 ZNF257 EGR4 NFIC ZNF24 PBX3 ZNF384 PRDM9 PHOX2B RBPJ HSF2 MAF POU3F3 HOXD11 MYOD1 ZNF667 XBP1 POU4F1 BACH2 PDX1 FOXC2 ZNF460 GRHL1 TCF12 E2F2 NR1D1 IRF6 ESRRA CDX1 POU5F1 E2F6 FERD3L TFE3 ZNF143 ZNF214 ZNF281 KLF9 ZIC1 MTF1 PATZ1 FOSL1 ZNF682 ZNF76 ONECUT1

Column: pnas.2410830121.sd10.xlsx-CNT-gene
Genes (343): TBR1 BACH2 LMX1A NR3C1 POU2F3 ESRRB TLX2 RFX5 SNAI2 FOXP3 HES2 TP63 SRF ARNT2 DPRX PRDM1 KLF1 MAZ TBX2 ZNF324 NFATC4 CREB3 GATA5 ELF4 RARA PBX1 PAX6 BCL6 POU3F3 MEOX1 DLX1 GATA6 HNF1B ZBTB26 SP2 HEY1 POU2F1 HIF1A SIX2 ZNF530 HESX1 GCM2 GRHL2 PAX3 KLF9 CREB3L1 ZNF143 MSX1 PBX3 UNCX BHLHE22 PAX9 REL PAX5 ELF1 ZNF549 MYCN RFX3 GATA4 GABPA MIXL1 TEAD4 NKX6-2 HES5 POU4F1 GATA2 RARB ZKSCAN5 PPARD GBX2 TRPS1 GRHL1 RORA HOXA10 BSX GATA1 FOXB1 GSC ASCL1 SP4 HOXC11 XBP1 SOX15 PATZ1 KLF6 SCRT1 ETV1 TEAD3 MSX2 SIX1 NFKB1 SNAI3 HOXC10 TFAP4 ZEB1 NR1D2 ETV2 HIC2 VAX2 NFYC NR2C2 SP5 CREM FOSL1 NFYB TBX18 NKX2-8 BATF3 CDX4 BNC2 BHLHE40 MGA NKX2-4 SMAD3 CDX1 KLF14 ZNF281 NFE2 ZNF692 KLF17 PDX1 TCF4 BHLHE41 ZNF214 PITX2 CLOCK GSX1 HNF1A ZNF343 HOXD9 FOXP2 RREB1 TCF7L2 NFYA SP9 KLF5 KLF16 CUX1 DUXA STAT1 RAX ESX1 MLXIPL ZNF684 PLAGL2 ZNF211 RXRB FOXA3 HOXA1 HOXA6 NR4A2 MYOD1 RFX1 HOXD12 GFI1 ZNF417 STAT3 SOX18 DLX6 TFE3 TGIF1 ZNF274 KLF10 SNAI1 VAX1 POU3F4 FOXO4 ZNF16 JUN TCF7L1 PKNOX1 NR1D1 FOXC1 ELF2 OVOL1 BACH1 TP53 MEOX2 GSC2 RORC RBPJ ZNF85 NEUROG1 ESRRA ETV7 DRGX SP8 FOXA1 HEY2 MAX EOMES TBX15 OLIG1 KLF4 FIGLA RELA NR3C2 ZBED1 MNT LHX5 TCF3 ZNF76 FOXC2 FOXD2 BARX1 FOS E2F8 SREBF1 NR1I3 TFAP2C SREBF2 CDX2 TFEC GBX1 FOSL2 TBX3 POU3F2 POU2F2 IRF5 TFAP2B SPIB IRF6 HOXA5 MEF2D EHF E2F4 BATF GMEB2 NFIX TBX5 FOXI1 JUND IRF4 MNX1 KLF11 HOXB7 SP1 HOXD10 KLF15 POU1F1 EGR1 HOXC12 GSX2 NFKB2 ZBTB32 FOXA2 HES6 JDP2 KLF12 RFX2 ATF2 FOXO6 TCF12 TBP SOHLH2 ARGFX ZNF140 PRDM9 FOXL1 IRF7 RELB TBX21 ZNF263 LHX2 ZNF416 ZSCAN4 EGR4 TFDP1 HOXB13 USF1 KLF3 ZNF682 SHOX CREB1 POU5F1B SCRT2 TBX4 LBX2 FOXK1 IRF8 HOXB2 FOXP1 SOX21 CREB3L4 ZNF740 FOXG1 NR2F1 ATF6 NHLH2 PAX1 RFX7 MYC TEAD2 ATF3 KLF2 TBX1 BHLHE23 EN1 HSF1 ALX3 PAX2 USF2 IRF9 JUNB ZNF148 TEAD1 SPIC ZNF707 TFEB FOXD1 SOX8 ATF7 DUX4 RFX4 SP3 EN2 BCL6B THRB TFCP2 ATF4 POU5F1 PITX3 VEZF1 ZNF708 TP73 MITF MLX MZF1 POU3F1 IRF3 KLF7 NFIC NEUROD1 ZNF75D SMAD5 NR4A1 MAFK SPDEF ZNF784 ELF3 ZNF449 HOXC8 FOXK2

Column: pnas.2410830121.sd10.xlsx-PC1-gene
Genes (271): ZBTB32 RAX2 SCRT1 TEAD1 ETV5 MYCN RUNX3 HES2 NR4A1 POU3F2 POU4F3 GSC ETV4 CLOCK ZNF76 GATA1 YY2 IRF9 ZNF667 MAFF NR2C1 MAFA HES6 TFE3 TFCP2 GRHL1 KLF15 GRHL2 FOXE1 ZBTB33 RXRB ESX1 ZNF354C ZNF143 LBX1 ESRRA SOX14 ZBTB7A TBX4 POU2F1 POU1F1 NR2F2 TGIF2LY ELF1 E2F3 TFAP4 FOXD3 ZIC4 POU5F1 MEIS3 BHLHE40 NRL FOSL1 XBP1 ELK4 REL MZF1 DMRTA1 BNC2 MIXL1 TEAD4 TEF KLF12 TCF7 ATOH7 MAF TFDP1 NEUROD1 ZBTB18 ETV2 ESRRB MNX1 POU3F4 TGIF2 ZNF460 SOX10 GATA6 ZSCAN4 NKX6-3 PKNOX1 PAX2 RARA VSX2 ZBTB14 VSX1 ZNF282 PHOX2B POU2F2 CREM LMX1A POU6F2 NFE2 FOXD2 MYC TFEB TFEC POU5F1B ATF7 SP1 NFYA PROX1 MEIS2 HAND2 NEUROG1 HES5 POU2F3 USF2 CREB3 IRF3 ARNT2 E2F1 SIX1 CUX2 ATF6 PHOX2A SOX13 HOXC11 HNF1B ELK3 PBX3 ESR1 MITF TBX1 ZNF816 FOXC2 PKNOX2 IRF4 UNCX PPARD NR5A1 TCFL5 GABPA ONECUT3 NR1D1 TRPS1 NFIC ZNF417 ATF3 IRF8 NFIB HES1 ZNF610 SOX2 NKX2-5 MXI1 ARGFX ZNF684 HEY2 NFYC EBF1 HIF1A TBX15 LHX9 SOX4 ISX NR2F1 ZFP57 ZNF354A E2F6 MNT CTCF MGA TGIF1 SOHLH2 ESR2 NR1I3 NR1D2 ZNF707 STAT3 MYF6 NFIX ELK1 RORB NR2F6 STAT1 DBP BHLHE41 NEUROG2 ETV1 ZNF708 POU4F2 GATA2 TWIST1 PAX1 MLXIPL ZIC5 SREBF1 TCF7L1 PPARG USF1 ZNF274 TCF7L2 CEBPE ZNF384 MAFK ZNF454 TBX5 CREB3L4 SATB1 GMEB2 FOS GATA4 RELA NFYB LMX1B NR6A1 PAX3 ELF3 HNF4A GATA5 CREB1 HES7 MAX PRRX1 ZBTB6 SP2 THRB FOXB1 DUXA POU4F1 POU3F1 ATF2 FOSL2 RXRG CEBPB GLIS2 ONECUT1 JDP2 RORA TGIF2LX CREB3L1 BATF PRRX2 HEY1 BATF3 ZNF343 LIN54 CEBPG CTCFL JUNB FOXC1 SREBF2 ZNF93 CDX2 JUN JUND HOXB13 ZNF416 HIC2 ELF2 NR4A2 EGR2 PAX9 HNF4G SIX2 NR2C2 IRF7 ELF4 BACH1 HNF1A NKX6-1 TBX3 TEAD3 EBF3 MLX PROP1 TBX2 POU3F3 TEAD2 MYF5 BACH2

Column: pnas.2410830121.sd10.xlsx-PC2-gene
Genes (299): NR1I2 GATA5 FOXB1 HOXD12 FOXA2 SP8 NFIA ELF4 ELF2 NEUROG2 ZNF324 PRRX2 NR4A2 UNCX TCF4 RFX4 BHLHE41 LBX1 NHLH2 SOX13 MSX2 FOXE1 ZNF75D HOXC9 HES1 POU6F2 MYBL2 ZNF76 PROP1 NFKB2 POU6F1 TBR1 NRL MAFA ARGFX POU4F3 RORA HNF1B FOXG1 HOXC10 TFAP2C HOXC13 HOXA6 FOXL1 MEF2C TFDP1 MITF KLF13 FOXP3 SCRT1 ZNF148 RORB TWIST1 LIN54 TBX20 POU2F3 ATOH7 ZNF211 RAX POU2F1 HOXD9 NR1D2 MAX NFIL3 TFE3 MEF2A ETV7 PAX6 IRF2 ZNF610 MLXIPL RXRB NR2C2 GRHL1 ETS2 ALX3 FOXP2 MLX FOXD3 NR2F1 LMX1A E2F1 KLF15 ZFP57 FOXK2 ZNF669 KLF6 SPIB RORC FOXK1 NFATC4 MAFK EGR2 TRPS1 BHLHE22 POU3F2 EOMES DMRTC2 SP3 HOXD10 EHF HOXB13 GLI3 FOXI1 POU4F1 E2F6 ARNT2 IRF3 ZNF454 ZNF410 RXRG FOXN3 CTCF ONECUT1 POU1F1 NFIC ELK3 LBX2 BHLHE40 SIX2 FOXH1 HOXB9 DLX6 FOXD1 HAND2 PRDM1 HOXA7 MEIS1 BARHL1 ZNF143 IRF7 CDX1 USF1 MAF GFI1 ZNF384 ELK4 ETV6 HOXC11 SP2 NFKB1 SP9 HLF ZIC4 GLIS1 ELK1 POU5F1 ERF HOXD11 PAX3 BARHL2 GSX1 TP73 FOXD2 NKX2-2 SNAI1 CEBPD ZNF317 RHOXF1 ZIC5 HSF2 HOXC12 RARA TFAP2A ELF3 TEF ETV4 ZEB1 NR6A1 FOXC1 HNF4A FOXA1 HINFP CDX4 HOXA10 MIXL1 GATA6 HOXB7 BSX TFAP2B FLI1 PBX2 GBX1 THRA PRRX1 STAT1 ZNF418 PHOX2B SREBF2 PPARD VENTX LHX2 FEV KLF5 ZNF24 MSX1 POU3F4 RFX7 TEAD1 SIX1 ONECUT3 TFEB GCM2 NKX2-5 ETV5 NR3C1 NR2C1 HSF1 FOXF2 POU5F1B FOXO6 KLF3 FERD3L ZNF354A DLX1 ZIM3 NR4A1 MNX1 IRF9 ZNF784 POU3F1 FOS EN2 THRB ZSCAN31 GRHL2 HOXA9 OSR2 BCL6 IRF8 VEZF1 ATF2 PHOX2A NFATC3 ZNF382 HSF4 JUN HOXA4 MYOD1 KLF10 TCF7L1 ZBTB33 KLF12 MEIS2 MYBL1 ZNF417 GATA2 SNAI2 POU2F2 KLF2 ZBTB14 NR1D1 POU3F3 ZNF135 EN1 ZNF93 YY2 TFAP4 USF2 ETS1 REST CEBPA SOX18 ZBTB7C BNC2 FOXC2 INSM1 EBF3 HNF4G TFAP2E ISL2 ESRRB TFEC FOXP1 SCRT2 FOSL2 CDX2 TCFL5 DUX4 NR3C2 SP1 FOXA3 PATZ1 GATA1 TLX2 ETV3 MTF1 SHOX ZBTB32 ZNF652 FOXO4 JUND BCL6B BARX1 SOX2 SREBF1 MEOX1 E2F2 ZBTB7A

Column: pnas.2410830121.sd10.xlsx-URO-gene
Genes (490): SREBF2 TCF4 TCF7L1 POU5F1 CEBPG RXRB STAT3 TCF7 GSC TGIF2LX ZBTB14 MAFF SP5 ETV3 ESRRA ARGFX PBX1 PROX1 SOX14 E2F6 HNF1B ZNF675 TCF7L2 LBX1 NR1I2 MYOD1 CLOCK SOX2 CREM ZSCAN4 ZNF680 LHX6 EBF3 MITF ZNF384 TBP ESRRB NEUROG1 TFEC KLF2 GRHL2 RBPJ PAX9 GLIS2 ELF2 ESR1 TCF3 NR5A1 MNT ZIC5 SMAD2 ERF TBX18 MEF2A PRDM1 NHLH2 FOS HNF4G HIC2 HOXB4 THRB SMAD5 RARG HES2 CEBPE NFE2 KLF16 MLXIPL CUX2 ATOH7 ZNF460 PAX3 ZSCAN31 E2F1 MSANTD3 TBX5 SNAI1 TFAP2E MYC NKX2-4 ETV6 MEOX2 MSC TBR1 HMBOX1 SCRT1 EOMES TBX2 TFAP2B RELA NR6A1 BCL6 GATA1 ZNF135 TBX15 MNX1 TFE3 ZNF282 NOTO IRF6 FOXA2 FOXD2 REST EMX2 EGR2 NFYA SOX8 FOXE1 KLF5 NR1D2 MIXL1 NR2C2 HES5 ZBTB6 OVOL2 BHLHA15 SOX15 POU2F1 BATF ZIC1 POU2F2 E2F8 ETV5 MAX CTCF HES1 FOSL2 HEY1 PAX5 ZFP14 SOX18 ZBTB18 ATF3 POU3F1 THRA HOXB13 HOXB8 ZNF263 ETV4 TP73 LHX2 TFCP2 GSX1 LHX9 IRF2 ISL2 POU3F2 KLF7 ZBTB33 ZNF707 OLIG1 HOXD10 RARA ISX GBX1 MEIS2 SMAD3 PBX3 NR1I3 ZNF530 USF2 ZNF816 MEIS3 NKX2-2 HOXC8 POU3F3 PATZ1 REL ATF7 TBX1 TBX21 GATA4 HNF4A FOXG1 NFATC4 DBP ZNF574 CREB3L1 EHF POU4F1 NKX6-2 PAX6 FOXK1 FOXO4 ZSCAN29 PBX2 GSC2 MYF6 FOXP3 GCM2 FOXI1 POU6F2 ZNF416 VENTX BACH1 FOXH1 MEF2C SOX13 BARHL2 ZNF16 BATF3 NKX2-8 PRDM9 SREBF1 NR3C1 PRRX2 ZBTB26 OVOL1 NFATC3 ZNF417 MEIS1 LHX5 DMRTA2 ETV1 PPARD ZNF140 PAX2 GATA2 USF1 RAX GRHL1 SHOX NR3C2 ZNF528 STAT1 RARB MZF1 KLF1 POU4F2 FOXA3 FLI1 EGR4 KLF10 RFX5 SOX4 ASCL1 THAP1 MXI1 ZNF343 ZEB1 NR1D1 NR2C1 SIX1 TLX2 LIN54 ZNF324 ZNF148 FOXL1 DMRTA1 ATF4 KLF9 SNAI2 HES6 PROP1 RHOXF1 DUX4 NFIL3 MGA SOHLH2 MSX1 DLX1 HEY2 KLF13 NFIC IRF7 TFAP2A HSF4 BHLHE40 RUNX3 DMRT3 TFDP1 GFI1 BARX1 ZBTB7B HOXA10 CREB3 TEAD1 TCF12 ZNF454 ZNF274 MEF2D LBX2 LMX1B ZNF189 JUNB HNF1A BHLHE41 NKX2-5 EMX1 PAX1 ELK3 NFYC NRL TFAP4 ZNF768 FOXA1 UNCX MAZ GATA6 MYCN DMRTC2 ZNF418 SRF NEUROD1 TGIF2 FOXK2 CEBPA ZNF740 POU5F1B ZKSCAN5 INSM1 MYBL1 ZNF708 ZNF582 ZNF784 ELF4 SPIB ZIC4 RELB BACH2 SP4 ZNF211 PKNOX1 TEF HOXC10 NR2F6 ZNF136 NR4A2 RXRG EGR1 ZNF667 MYB ZNF24 ZNF449 MAFK ZNF257 ALX3 RORC SP1 ZBTB7C TBX20 NR2F2 VAX1 POU4F3 IKZF1 NKX6-1 ETV7 BCL6B E2F7 ZNF281 ZBTB32 ZKSCAN3 FOXD1 KLF14 FOXP1 TP53 OSR1 MAF NFIB MSX2 CREB3L4 CEBPB TBX3 HAND2 RFX1 PHOX2B ZNF692 POU2F3 PLAG1 HOXB3 MYF5 ESR2 TBXT CTCFL VEZF1 ZNF669 TFAP2C GLIS3 LMX1A ZNF317 ZNF75D SOX9 GLI3 PRRX1 TEAD4 PPARG RFX4 ZNF410 ZNF85 ZNF549 ZNF8 SP3 HINFP DLX6 OLIG3 SCRT2 BHLHE22 PITX2 TRPS1 ETS1 ZNF331 ATF2 GBX2 FOXP2 TFEB TGIF1 JUN ZNF682 ONECUT1 TWIST1 TBX19 RAX2 SP2 RORA CREB1 RFX2 FEV POU3F4 OSR2 EBF1 RORB NEUROG2 BNC2 ZNF684 OLIG2 KLF11 GATA5 SP8 NFYB FOXN3 TBX4 HOXA9 ZKSCAN1 NR2F1 MEOX1 SOX21 ARNT2 FOSL1 KLF17 FOXO6 RREB1 PLAGL2 JDP2 BHLHE23 MLX BSX KLF4 ZNF320 PITX3 POU6F1 SPIC NHLH1 ZNF354A SOX10 ONECUT3 POU1F1 HES7 OTX2 HOXA1 NFIA ZNF214 SNAI3 HOXC11 FOXC2 ELK1 PITX1 ZNF341 ZNF93 ZNF701 ZIM3 ESX1 HLF HOXD4 JUND NFIX ZNF652 RFX3 SP9 NFKB1 TGIF2LY PKNOX2 EN2 ZBTB12 ZFP42 ZNF354C HOXD8 NR4A1 PHOX2A BARX2 HOXA5

Column: pnas.2410830121.sd10.xlsx-ICA-gene
Genes (458): ZKSCAN5 EHF SATB1 HES1 NFIL3 FOXO4 NKX6-2 ZBTB14 RFX4 FOXP1 ZIC4 POU2F3 FOXK1 SPIB FOXK2 BATF3 GRHL1 ZNF417 TFEB SREBF2 ZNF740 NR2F2 ZIC5 KLF3 KLF6 MAFK MLXIPL GSX2 CDX2 ONECUT1 ZNF331 RXRB E2F2 ATF4 BARHL2 FOXN3 HOXC11 NFATC3 GATA1 RHOXF1 ZNF24 POU5F1B ELK3 ZNF528 ZNF135 PRDM9 TCF7 JUND PAX5 GLI3 CUX1 MSX1 RUNX2 FOXC1 TBP ESR2 MAF PATZ1 PHOX2A PAX1 ZFP14 TFDP1 HOXB13 HOXD8 MYOG BNC2 FOXB1 RFX3 SP3 THRB YY2 PHOX2B FOXA3 EGR1 BARHL1 ETV1 DMRTA1 MITF TBX1 ZNF682 KLF5 SP4 TFAP2E TFAP2C TCFL5 GLIS2 ZBTB12 EOMES FEV ETV4 EVX1 POU6F1 SMAD3 MEF2D POU3F4 RORA ZNF343 FOXE1 E2F3 FERD3L PRDM1 ZNF136 PRRX2 GABPA CDX4 VSX1 ZEB1 ELF3 TBR1 ZNF669 HIF1A PBX2 ZNF341 PBX3 ZNF282 ZNF574 ZBTB26 ZNF692 ZNF148 TCF4 SP1 FIGLA HOXA4 ZBTB7B MIXL1 ZNF281 KLF1 ZNF211 MAX MEOX2 E2F1 ZNF8 HOXA1 VAX2 MAFA BACH1 HOXA9 VENTX ZNF454 ZIM3 BARX1 KLF4 ETV7 TBX18 HOXD9 FOXG1 MYF6 NEUROG1 TBX3 TFCP2 BARX2 MAFF NFE2 IRF4 SPDEF ZNF549 ZBTB18 KLF13 IRF8 SMAD5 PAX3 ZNF610 DBP SOHLH2 VAX1 ARNT2 RFX1 SP8 ZSCAN31 SOX21 HSF2 TEAD3 TRPS1 HOXA10 FOXH1 PBX1 NFATC4 MNX1 JDP2 MSANTD3 PITX2 ZNF582 CEBPD MEF2A ETS2 ZNF263 SREBF1 ELK1 HIC2 ZNF76 MLX CREB3L4 FOXD1 POU4F2 NR2F6 LHX6 POU4F1 OSR1 TP63 FOXP3 HOXB8 GFI1 BACH2 CTCF KLF2 TBX15 SIX1 NFIX MAZ FOSL1 NOTO RFX7 ZNF16 POU1F1 ETV5 KLF15 CREB3L1 MXI1 ZNF701 RBPJ GLIS3 ZNF418 ZNF784 IRF6 HOXC8 KLF14 ELK4 ZNF354C HINFP ZBED1 ZNF416 LBX1 CEBPA VSX2 IKZF1 HOXD12 HOXC4 ZNF140 GRHL2 ZNF189 NR2C2 NFYA DMRTC2 JUNB DRGX EVX2 KLF9 ATF7 ZNF530 HOXB2 NR2C1 SRF ELF4 HOXD11 ZNF652 SRY EGR2 CUX2 HOXB6 SNAI2 RORC TCF7L1 MEF2B FOSL2 FOXI1 EGR3 ZBTB7C KLF17 ZFP57 ZBED2 HNF4G NFIA POU4F3 SOX8 POU3F3 HLF ESRRB IRF5 LHX5 SOX18 USF1 PAX6 THAP1 MEIS1 PPARD HOXC10 ETS1 NHLH2 TBX21 ELF2 FOXA1 ZNF382 MEF2C POU3F1 NKX2-5 TCF7L2 ZBTB32 KLF10 SOX9 HSF1 PDX1 IRF2 IRF9 EGR4 NFYC FOXO6 FOXA2 FOXL1 FOXD3 NKX6-3 POU6F2 HNF1B DUX4 MYOD1 LHX2 TBX20 E2F8 ZNF816 POU3F2 ONECUT3 SP2 DLX1 NFIC POU2F2 SP9 BCL6B RREB1 FOXC2 TFAP4 PAX2 NR4A2 KLF7 FOXD2 HEY1 FOXP2 ZNF93 NR4A1 IRF7 HOXA7 HOXC13 IRF3 FLI1 ZNF75D HOXA6 ZNF320 ZFP42 ZNF143 SCRT1 HOXC9 HNF1A SOX15 SNAI3 GSX1 LIN54 KLF12 RXRG MGA ZBTB33 POU2F1 NRL BCL6 TFEC ASCL1 RUNX3 POU5F1 GATA4 RARA NR1I2 PITX3 ZNF257 ETV2 DUXA FOS HOXC12 NHLH1 NR5A1 ZNF324 HOXB3 SOX10 E2F4 ETV6 ERF HOXB9 KLF11 TBX4 BHLHE40 ZNF449 TBX2 BATF ZNF354A PAX9 JUN PLAG1 ZNF680 ZSCAN4 SNAI1 TBX5 MEIS3 ATF2 ZNF460 ZIC1 MSX2 SIX2 CEBPG CDX1 HOXD10 HSF4 OSR2 MEIS2 PROP1 PITX1 TCF3 NFYB GCM1 USF2 SOX12 ZBTB7A TEAD4 NKX2-2 HNF4A ETV3 NR1I3 CTCFL FOXF2 GATA6 ZNF384 NFKB2 TFAP2A E2F7 SPIC TFE3 HOXB7 GCM2 SCRT2 E2F6 ONECUT2 TCF12 SOX4 ZNF317 KLF16 SP5 ELF1 NR3C1 NR2F1 ZNF85 GATA2 GATA5 ISL2 MSC SOX2 TFAP2B BHLHE41 HEY2 TEAD1 ZBTB6 MTF1 DMRTA2 HOXA5

Column: pnas.2410830121.sd10.xlsx-ICB-gene
Genes (302): POU5F1 FOXK1 FOXA2 OSR2 CREB3 GLIS1 ETS1 PBX2 TFAP2C ESRRB ZKSCAN5 FOXI1 MAX EBF1 TEAD3 HSF2 KLF10 PRDM1 SP5 ZNF263 FOXA3 MEF2A IRF9 RFX4 TCFL5 ZNF317 IRF2 GMEB2 MYF5 MEIS1 TEAD4 ZNF610 NEUROD1 ETV1 MYOD1 POU3F1 NKX6-1 NR2F1 KLF14 SPDEF KLF3 ESR1 OSR1 HOXC10 CREB3L1 IRF8 CDX2 NHLH1 SMAD3 MAZ SOX15 ONECUT3 TFAP2E GLI3 FOXC2 MAFF CTCF ZSCAN31 PROX1 EHF ATF6 HOXD12 SP1 DUXA PAX9 MEF2C ELF1 NKX6-2 EGR2 ZNF582 NFIX LHX2 POU6F1 NFE2 MEIS2 SRY SRF ELF4 ZNF384 FOXN3 KLF7 ZNF343 ZBTB7A FOXD1 NHLH2 PATZ1 DRGX ZNF574 RFX1 ZNF354A USF1 THRB THAP1 TEAD2 BACH1 JUND FOXC1 ZNF701 HLF PKNOX2 RFX2 FOXL1 ZIM3 HES6 FOXF2 RORA POU1F1 KLF15 NR2C2 ELK4 BHLHE40 FOSL1 TFE3 TEAD1 ZIC5 BARX1 TFEC SMAD5 CREM FOXP3 JUNB RFX5 RFX3 RBPJ HES2 ZNF675 SREBF2 TFAP2B NFYC ZNF93 ARNT2 PHOX2A ATOH7 KLF12 PAX6 PAX1 HOXC8 FOXB1 TFAP4 ZBED1 PPARG ZBTB14 HOXA10 NR3C2 KLF6 JDP2 HOXA1 ZNF24 ZBTB26 BACH2 BHLHE41 ZNF331 HOXD4 PROP1 ETV5 SNAI2 POU6F2 CREB1 HEY1 SPIC HOXB5 SATB1 NFIL3 ATF3 NFIC ZBTB18 CEBPE TCF3 TFDP1 CEBPB NFYA SNAI3 SPIB HOXB4 FOXO4 KLF1 LHX5 PBX3 ETV7 FLI1 ZFP57 ZNF214 TWIST1 ATF2 PAX2 MYCN ATF7 BARX2 SP4 TFCP2 PLAG1 BHLHE22 MLXIPL FOXK2 HEY2 ZNF140 ZNF320 ATF4 FOS MSX1 HOXD9 MSC MTF1 JUN IRF3 VAX1 ESRRA MITF SNAI1 MZF1 MYC FOXA1 FOXP2 GCM2 NKX6-3 MEOX1 MNX1 NR2F2 NFYB MEF2D SOX21 HOXB7 PITX3 EGR3 KLF5 E2F6 FOXO6 POU4F1 ELK3 ASCL1 USF2 PLAGL2 TLX2 NEUROG1 SOX10 NR5A1 FOXG1 GRHL1 RUNX2 ELF3 ZNF76 FEV ZKSCAN3 MNT TFAP2A ZNF768 MYOG MYBL2 ZNF143 RARA PAX3 TBX18 MLX HMBOX1 HNF1B ETV2 ELF2 EGR4 FOXE1 GFI1 ZNF460 MXI1 ZBTB6 ZNF692 SOX4 HOXA2 FOXD3 HIC2 FERD3L HNF1A MYB SP8 TFEB TCF7 PDX1 ETS2 ZNF282 GABPA ZNF454 HOXA6 NR3C1 ONECUT2 VAX2 PITX2 IRF7 SP3 ERF ETV3 TRPS1 ESR2 SREBF1 IKZF1 MEOX2 ONECUT1 HOXB3 DUX4 MEIS3 FOXP1 SP2 CREB3L4 NFIB NR2C1
